Source: Rummagene, which extracts columns of genes from supplementary tables. Genes are given as human symbols even where the study used another organism, and not in the table's order.

Genes (52): ABCF3 ADAR ANKRD17 APOBEC3B ATG16L1 CHD7 COTL1 DDX1 DDX17 DDX21 DDX56 DHX15 DHX36 DHX9 EIF2AK2 ERAP1 FAU FKBP5 G3BP1 GAPDH H2BC11 H2BC12 HERC5 HMGB2 HSP90AA1 ILF3 IRF3 LSM14A MLH1 MOV10 PCBP2 PDE12 POLR3A POLR3B POLR3H PYGL RAB14 RAB1A RAB7A RBPJ RELA RPL30 RPS19 SEH1L SHC1 SIN3A SRC STAT1 TBK1 TOMM70 TRDN ZC3HAV1
Column: mmc1.docx-0-Gene_name

Paper: PMC11209018
